Source: Rummagene, which extracts columns of genes from supplementary tables. Genes are given as human symbols even where the study used another organism, and not in the table's order.

Genes (5): ACKR3, ARID1A, CXCL12, CXCR4, EZH2
Column: mmc1.pdf-0-Gene

Paper: PMC11960671
